Paper: PMC3978471
Source: Rummagene, which extracts columns of genes from supplementary tables. Genes are given as human symbols even where the study used another organism, and not in the table's order.

Column: ar4389.nxml--Cytokine
Caption: culture supernatants in response to the various stimuli were identified using PCA analysis (Table **3**)  Principal components analysis identifies immune response profiles defined by multiplexed detection of ex vivo cytokine production in 71 patients with early RAG-CSFGM-CSFIFN-γIL-1βIL-2IL-4IL-5IL-6IL-7IL-8IL-10IL-12IL-13IL-17MCP-1MIP-1βTNF-α
Genes (9): CCL2, IL10, IL13, IL17A, IL2, IL4, IL5, IL6, IL7
